Paper: PMC8415976
Source: Rummagene, which extracts columns of genes from supplementary tables. Genes are given as human symbols even where the study used another organism, and not in the table's order.

Column: Table2.XLSX-gen_994-Symbol
Caption: Click here for additional data file
Genes (757): ABCA12, ABCC3, ABHD2, ABI1, ABLIM1, ACKR4, ACTA1, ACTN1, ADA, ADAMTS1, ADCY2, ADIRF, ADRM1, AFDN, AFG3L2, AGR2, AHNAK, AHNAK2, AKAP12, AKR1B10, AKR1C1, AKR1C3, AKT1, ALDH2, ALDH3B2, ALDH4A1, ALDOA, ANK3, ANXA1, ANXA8, AOPEP, AP1G2, AQP3, AQP5, ARAP2, AREG, ARF6, ARHGAP29, ARHGAP32, ARHGDIB, ARHGEF4, ARID5B, ARL4C, ASAH1, ASPA, ASS1, ATM, ATP5F1A, ATP5F1D, AURKB, AXL, BAIAP2, BBOX1, BCL11A, BCL11B, BDKRB2, BICC1, BICD2, BIRC5, BMP1, BMP7, BRAF, BRCA2, BRMS1, BST2, BTG1, C1orf116, CA12, CA2, CALML3, CALML5, CAMSAP3, CAPG, CAPN1, CAPNS1, CASP14, CASP7, CAV1, CAV2, CCL27, CCN1, CCNA2, CCNB1, CCNB2, CCND1, CCNE1, CD207, CD24, CD44, CD55, CD82, CD9, CDA, CDC25B, CDC42, CDC50B, CDH1, CDH3, CDHR1, CDK1, CDK2, CDK4, CDKN2A, CDS1, CDSN, CEBPD, CEBPZ, CELA2A, CELSR1, CENPA, CENPB, CENPF, CFH, CHEK2, CHN2, CHP2, CHST15, CKB, CKMT1B, CKS1B, CLCA2, CLDN1, CLDN4, CLDN7, CLIC3, CLTB, CLU, CNFN, COBL, COL17A1, COL18A1, COL4A1, COL4A2, COL4A3, COL4A4, COL4A5, COL4A6, COL5A1, COL6A2, COL7A1, CPA3, CREBBP, CRK, CRYBG1, CRYBG2, CST6, CSTA, CSTB, CTNNA1, CTNNB1, CTNNBIP1, CTNND1, CTSG, CTSH, CTXND1, CUL1, CWH43, CXADR, CXCL1, CXCL12, CXCL14, CXCR4, CYFIP2, CYP26B1, DAPK1, DCBLD2, DDB2, DEFB1, DGKA, DIAPH1, DIO2, DKK3, DLX5, DLX6, DNASE1L3, DPP6, DSC1, DSC2, DSC3, DSE, DSG1, DSG2, DSG3, DSG4, DSP, DST, DTX2, DTX4, DUOX1, DUSP7, DYNLT3, ECHDC2, EDIL3, EEF1A2, EFEMP1, EFNA1, EFNB2, EFS, EGF, EGFR, EHF, EIF3K, ELMO3, EMP3, ENAH, ENPP2, EP300, EPAS1, EPB41L2, EPCAM, EPHA2, EPHB6, EPHX3, EPPK1, EPS8, ERAP2, ERBB2, ERBB3, ESR1, ESRP1, ESRP2, ETS2, ETV5, EVPL, EVPLL, EXOC3, EXOC4, EXPH5, EZR, F11R, F2RL1, FABP5, FARP2, FASN, FAT2, FBLN1, FBN1, FBXW7, FCER1A, FCGBP, FERMT1, FGF2, FGFBP1, FGFR2, FGFR3, FHOD3, FKBP11, FLAD1, FLG, FLG2, FLNB, FN1, FOS, FOSL1, FOSL2, FOXM1, FST, FURIN, FXYD3, FYN, FZD10, GABRE, GALNT1, GALNT14, GALNT3, GAS1, GATA3, GIT1, GJA1, GJB3, GLIPR1, GLUL, GNA15, GNG11, GPR87, GPX2, GRAMD2B, GRB2, GRHL2, GSK3A, GSK3B, GSTM3, GSTP1, GSTT1, H2BC1, H2BC12L, HAL, HBP1, HCAR3, HELLS, HES1, HGF, HIF1A, HLF, HMGA2, HOPX, HPSE, HRAS, HRNR, HSPA2, HSPG2, IGF1R, IGF2BP2, IGFBP3, IGFBP6, IGFBP7, IGSF3, IL1A, IL1R2, IMPA2, INAVA, IQGAP1, IRF6, IRX4, ITCH, ITGA1, ITGA2, ITGA3, ITGA4, ITGA6, ITGA7, ITGAV, ITGB1, ITGB3, ITGB4, ITGB5, ITGB6, ITGB7, ITGB8, ITM2A, ITPR3, IVL, JAG1, JUP, KAZN, KCND3, KCNK1, KIFC3, KIT, KLF4, KLF5, KLK10, KLK11, KLK12, KLK13, KLK14, KLK5, KLK7, KLK8, KLRF1, KPLCE, KRAS, KRT1, KRT10, KRT12, KRT13, KRT14, KRT15, KRT16, KRT17, KRT18, KRT19, KRT2, KRT20, KRT23, KRT24, KRT25, KRT26, KRT27, KRT28, KRT3, KRT31, KRT32, KRT33A, KRT33B, KRT34, KRT35, KRT36, KRT37, KRT38, KRT39, KRT4, KRT40, KRT5, KRT6A, KRT6B, KRT6C, KRT7, KRT71, KRT72, KRT73, KRT74, KRT75, KRT76, KRT77, KRT78, KRT79, KRT8, KRT80, KRT81, KRT82, KRT83, KRT84, KRT85, KRT86, KRT9, KYNU, LAD1, LAMA1, LAMA2, LAMA3, LAMA4, LAMA5, LAMB1, LAMB2, LAMB3, LAMC1, LAMC2, LAMC3, LCE1A, LCE1B, LCE1C, LCE1D, LCE1E, LCE1F, LCE2A, LCE2B, LCE2C, LCE2D, LCE3A, LCE3B, LCE3C, LCE3D, LCE3E, LCE4A, LCE5A, LCE6A, LELP1, LGALS3, LGALS7, LGR5, LIMA1, LIMCH1, LIPJ, LIPK, LIPM, LIPN, LMNA, LOXL2, LPAR1, LPP, LSR, LTB4R, LTF, LY6D, LYPD3, MADCAM1, MAF, MAGEA3, MAL, MALL, MAOA, MAP1B, MAP2K1, MAP7, MAPK13, MAST4, MATN2, MBD2, MCOLN3, MDM2, MEST, MET, MGAT3, MINK1, MMP2, MMP28, MMP9, MPZL2, MRE11, MRPS12, MSN, MST1, MST1R, MT1E, MT1F, MT1G, MT1H, MT1M, MT1X, MT2A, MTUS1, MYC, MYL2, MYO6, NAP1L2, NCK1, NCKAP1, NEBL, NECTIN1, NECTIN2, NECTIN3, NEDD9, NEK2, NET1, NFATC3, NFIB, NID1, NID2, NLRX1, NME1, NMU, NNMT, NOP16, NOP2, NOTCH1, NR2F2, NRCAM, NRG1, NTRK2, OLR1, ONECUT1, PA2G4, PAK6, PALM2AKAP2, PALMD, PCSK2, PCSK6, PDGFB, PDGFC, PDGFRB, PDZK1IP1, PEBP1, PER2, PERP, PFKP, PHLDA2, PI3, PIK3CA, PIK3R1, PIP5K1C, PIR, PKP1, PKP2, PKP3, PKP4, PLAC8, PLAGL1, PLAU, PLAUR, PLEC, PLEKHA7, PLIN2, PLK1, PLP2, PLPPR4, PLXNC1, PMP22, PODXL, POU2F2, POU2F3, PPL, PPP2R5A, PPP4C, PRDX2, PRELP, PRKCA, PRODH, PRR9, PRSS3, PRSS8, PSMD8, PTCH1, PTEN, PTGER4, PTGES, PTGS1, PTGS2, PTK2, PTPRM, PTPRZ1, PVR, PYCARD, QPCT, RAB25, RAB31, RAB38, RAC1, RAC2, RACK1, RAP1A, RAP1B, RAPGEF1, RAPGEFL1, RB1, RBPMS, RGS20, RHOA, RHOBTB3, RNF128, ROCK1, RORA, RPS6KB1, RPTN, RRAD, RUNX1, RXRA, RXRB, RXRG, S100A11, S100A14, S100A2, S100A4, S100A6, S100A7, S100A8, S100A9, S100P, SACS, SCEL, SCGB2A2, SCNN1A, SCUBE2, SDC1, SDC4, SEC14L2, SERPINB13, SERPINB3, SERPINB4, SERPINB5, SERPINE1, SFN, SH3GL1, SH3YL1, SHC1, SIRPA, SKP2, SLC1A4, SLC20A2, SLC27A2, SLC2A1, SLPI, SMTN, SMURF2, SNAI2, SOWAHC, SOX15, SOX9, SP1, SPINK5, SPINK6, SPINK9, SPINT1, SPINT2, SPP1, SPRR1A, SPRR1B, SPRR2A, SPRR2B, SPRR2D, SPRR2E, SPRR2F, SPRR2G, SPRR3, SPRR4, SQOR, SRC, SRD5A1, SRGN, SSH3, ST14, ST6GALNAC2, STAP2, STAT3, STX4, STXBP4, SVIL, TACSTD2, TBXT, TCF7L1, TCHH, TFAP2B, TFAP2C, TFPI2, TGFA, TGFB1, TGFBI, TGFBR1, TGM1, TGM2, TGM5, THBD, THBS1, TICAM1, TIMP3, TLN1, TM4SF1, TMEM140, TMEM183A, TMEM45A, TNFAIP2, TNFRSF10B, TNFRSF21, TNNT3, TOP2A, TOP6BL, TP53, TP53AIP1, TP63, TPBG, TPD52L1, TPM2, TPSAB1, TRIM16, TRIM29, TSPAN13, TSPAN4, TTLL12, TUBA4A, TUBB6, TUFT1, TWIST1, TXNIP, TYRP1, UBE2M, UBE3C, UGCG, UGT1A10, VASP, VAV2, VCAM1, VCAN, VCL, VDAC3, VDR, VEGFA, VEGFC, VGLL1, VIM, VSNL1, VTN, WNT5A, WWP1, WWTR1, XRCC1, YAP1, YWHAB, YWHAE, YWHAG, YWHAH, YWHAQ, YWHAZ, ZBED2, ZNF185, ZNF22, ZNF750, ZYX

Column: Table4.XLSX-Sheet1-Symbol
Caption: Click here for additional data file
Genes (90): ADIRF, AKAP12, ALDH2, ALDH3B2, ARL4C, BICC1, CA12, CHN2, CHP2, CLCA2, CLIC3, COBL, COL4A4, COL5A1, COL6A2, CRYBG2, CYFIP2, DAPK1, DEFB1, EDIL3, EFS, EVPL, FBLN1, FGFBP1, FGFR3, FXYD3, FYN, GJA1, GNG11, HLF, IL1R2, ITGB3, KIT, KLK10, KLK11, KLK13, KLK14, KLK8, KRT13, KRT4, KRT6B, KRT75, LOXL2, LY6D, MAF, MAP1B, MGAT3, MMP28, MMP9, NID1, NMU, NNMT, NRCAM, NTRK2, PALM2AKAP2, PLAGL1, PLEKHA7, PLPPR4, PMP22, PRODH, PTGES, PTPRM, QPCT, RAB31, RAPGEFL1, RNF128, RORA, S100A7, S100A8, S100P, SERPINB13, SERPINB3, SIRPA, SLC1A4, SPRR1A, SPRR1B, SPRR3, TGFBI, TGM1, TGM2, THBS1, TNFAIP2, TNNT3, TRIM29, VCAM1, VCAN, VGLL1, VIM, ZBED2, ZNF750

Column: Table6.XLSX-Sheet1-Symbol
Caption: Click here for additional data file
Genes (106): ABI1, ACKR4, ADA, ADCY2, ANK3, ARL4C, ASPA, BICC1, C1orf116, CD44, CD82, CDC50B, CDH1, CDH3, CDS1, CHEK2, CLDN7, COBL, COL18A1, COL5A1, CST6, CSTA, DAPK1, DSE, DTX4, DUSP7, EMP3, EPCAM, EPPK1, ESRP1, ETV5, EXOC4, EXPH5, FGF2, FOSL2, FZD10, GALNT14, GALNT3, GIT1, GJB3, GLUL, GNG11, GPR87, GRHL2, HLF, HMGA2, IRF6, ITGB3, JAG1, JUP, KLF5, KRT19, KRT2, KRT37, KRT38, KRT79, KRT81, KYNU, LAD1, LAMA4, LAMB3, LAMC3, LGR5, LOXL2, LPAR1, LSR, MAF, MAPK13, MPZL2, MRPS12, MT1M, NLRX1, NOTCH1, PEBP1, PERP, PI3, PIK3R1, POU2F3, PPL, PRSS8, PTGS2, RAB25, RAB38, RAP1A, RAPGEFL1, RGS20, S100A14, S100A4, S100A9, SACS, SHC1, SLC27A2, SPINT2, ST14, ST6GALNAC2, TCF7L1, TLN1, TNFAIP2, TPM2, TRIM29, TSPAN4, TYRP1, VCAN, VGLL1, VIM, ZBED2

Column: Table5.XLSX-Sheet1-Symbol
Caption: Click here for additional data file
Genes (46): ADA, AGR2, BMP7, CD24, CLTB, COL4A5, COL5A1, COL7A1, DDB2, EFEMP1, ENAH, EPAS1, F2RL1, FABP5, FHOD3, GJA1, HMGA2, IGFBP3, ITGA2, ITGB3, JUP, KRT18, KRT19, KRT8, LAMA5, LAMC2, LOXL2, MAP7, MYC, NEBL, PLAUR, PPL, QPCT, S100A2, SCUBE2, SERPINE1, SMURF2, SNAI2, TFAP2C, TGFBI, TGM2, TSPAN4, TUBA4A, TXNIP, VIM, ZYX

Column: Table3.XLSX-Sheet1-Symbol
Caption: Click here for additional data file
Genes (83): ADCY2, ANXA8, BBOX1, CALML3, CASP14, CKB, CLIC3, CLU, CST6, CTSG, CWH43, CYFIP2, DEFB1, DPP6, EEF1A2, ENPP2, ERBB2, FAT2, FKBP11, FLG, GPR87, HLF, HRNR, HSPA2, ITGA7, IVL, KCND3, KLK13, KLK5, KLK7, KRT12, KRT14, KRT16, KRT17, KRT31, KRT40, KRT5, KRT6A, KRT72, KRT73, KRT74, KRT78, KRT81, KRT83, KRT9, LAMC2, LCE1E, LCE3D, LGALS7, LIMCH1, LIPK, LTB4R, LY6D, MAGEA3, MAL, MAP1B, MCOLN3, MYL2, NAP1L2, NRCAM, NRG1, PAK6, PCSK2, PKP1, PLPPR4, PRSS3, PTPRZ1, QPCT, RPTN, RXRG, S100A2, SCEL, SERPINB3, SERPINB4, SPINK9, SPRR2A, SPRR2D, SPRR2E, TNNT3, VGLL1, VTN, ZBED2, ZNF750

Column: fbioe-09-701039.nxml--Gene_symbol
Caption: 13 genes were extracted, consistent with the expression trends in TCGA pancreatic cancer data (**Table 1**)  Selected 13 EMT genes in TCGAS100A2ZBED2LAMC2TGM2HMGA2LOXL2TGFBISNAI2ARL4CJAG1COL5A1ADAHLF
Genes (13): ADA, ARL4C, COL5A1, HLF, HMGA2, JAG1, LAMC2, LOXL2, S100A2, SNAI2, TGFBI, TGM2, ZBED2
